Paper: PMC6454247
Source: Rummagene, which extracts columns of genes from supplementary tables. Genes are given as human symbols even where the study used another organism, and not in the table's order.

Column: mmc2.docx-1-Target_gene
Genes (5): MYH7 GAPDH MYH1 MYH4 MYH2
